Source: Rummagene, which extracts columns of genes from supplementary tables. Genes are given as human symbols even where the study used another organism, and not in the table's order.

Genes (40): LIFR, MAS1, BCKDK, RAP1GDS1, RBM24, CENPB, PRDX6, OLA1, MEIS3, PCDHA4, GABRG3, RBFOX2, TP53BP1, IFT43, MYO1G, C4B, SHC3, WDR6, PCDHA13, DNAAF11, CCDC69, PADI2, PALM3, ENTPD6, FNDC5, PCDHAC2, RNFT2, CALN1, NDUFA13, SMYD2, CSRNP3, HSPA12A, DDHD2, GABRD, MYOT, TRPS1, ZMAT3, FAR1, YY1, PBXIP1
Column: Table_1.XLS-S1_2_AD_MS_AMPAD_Ref_Lists-Unnamed_83
Caption: or High vs. Normal were combined as the DEGs for that brain region (see **Supplementary Table 1**)  Click here for additional data file

Genes (41): MYH10, TRIM46, VWC2, A2ML1, DTNB, MAGED4B, RNF19B, SF3B1, TPBGL, PCDHA2, CCT6A, ANKRD28, TAF1D, VCAN, XKR4, HIPK2, ZNF638, ATP6V1A, TFCP2, GPRASP2, SNCA, PDLIM5, NHSL1, SYNJ1, HIF3A, PCDHA5, CHP1, HMGN2, IDS, AKR1C1, TMED5, CPM, TTC31, PCMT1, PPP4R1, NOMO1, NTRK2, UQCR10, DCTN4, YPEL5, CELF4
Column: Table_1.XLS-S1_2_AD_MS_AMPAD_Ref_Lists-Unnamed_84
Caption: or High vs. Normal were combined as the DEGs for that brain region (see **Supplementary Table 1**)  Click here for additional data file

Genes (39): TRIM54, NRIP3, HSP90AB1, KREMEN2, SH3GLB2, PCDHA6, DOCK5, MIF, KDM1B, IMMP2L, HDGF, CFAP74, PPP3CB, JAK1, INCENP, MLLT11, LZTFL1, MLIP, MSN, TLR5, DNASE2B, MID1IP1, DYNC1LI1, NOMO2, BAZ1B, ZNF853, PCDHA3, PARD3, SNCB, ZCCHC2, TPI1, STAT4, RAB29, TERF1, RYBP, ASNS, DUS4L, NDUFB5, LRP2BP
Column: Table_1.XLS-S1_2_AD_MS_AMPAD_Ref_Lists-Unnamed_85
Caption: or High vs. Normal were combined as the DEGs for that brain region (see **Supplementary Table 1**)  Click here for additional data file

Genes (40): IMMT, TRPS1, ANKRD13A, IQGAP1, CBX5, ATAD3C, DYNLT3, FBXO32, EPHA4, REPS2, DNAJC4, TTC17, DSE, KRIT1, SYPL1, CNPY2, ORAI1, SLC25A37, NFIB, FAM107A, GPRIN2, MYADML2, APBB3, PCDHA7, ROBO2, POLG, NOMO3, RGS11, UBE2H, CHN1, STMN2, MTFP1, MPDZ, JAK3, RUNDC3A, ZCCHC12, PCDHA4, TRIM45, FBXO21, MCM8
Column: Table_1.XLS-S1_2_AD_MS_AMPAD_Ref_Lists-Unnamed_86
Caption: or High vs. Normal were combined as the DEGs for that brain region (see **Supplementary Table 1**)  Click here for additional data file

Genes (40): MAP9, ZNF334, PARP1, PDE1A, RGS7, DENR, OXNAD1, MECOM, NCALD, HDHD2, GNG3, GLIS3, WAC, PCDHA5, NBEA, GAS7, MAP2K1, RIIAD1, HLA-DRA, ZNF711, ARPC4, TAF1D, VEZF1, TTC8, LSM4, ZNF138, HIPK2, RASGRP1, TNFRSF11B, ARMC1, ARF3, ANKRD36B, PADI2, CINP, KCNH1, PCDHA8, ANGPTL4, LMO3, ADAM33, IFT27
Column: Table_1.XLS-S1_2_AD_MS_AMPAD_Ref_Lists-Unnamed_87
Caption: or High vs. Normal were combined as the DEGs for that brain region (see **Supplementary Table 1**)  Click here for additional data file

Genes (39): UBXN7, RGS4, PCDHA9, TPR, PGM2L1, GPRASP1, PLXNB1, TPST2, FUS, FAT3, JMJD1C, ATP11B, TCEA2, ZFPM2, PNRC1, MRGPRF, CAPRIN1, USP33, OCA2, HSPB1, KLHL9, AKAP8, LNX1, MYCBPAP, PCDHA6, CCDC69, RAD23A, COLEC12, CPEB1, TRIM73, PPP2R2C, TYROBP, DNAJB14, NEU3, RIGI, LGMN, PPP2R2B, EMC3, SAR1B
Column: Table_1.XLS-S1_2_AD_MS_AMPAD_Ref_Lists-Unnamed_88
Caption: or High vs. Normal were combined as the DEGs for that brain region (see **Supplementary Table 1**)  Click here for additional data file

Genes (39): CDS1, ACSL4, EPB41L1, SLFN11, NRIP1, ZFP36L1, LRRC7, AP4B1, IRF2BPL, PCDHAC1, CIAPIN1, TAOK1, DENND2A, NME1, SF3B1, GLG1, SEC24D, CREG2, CRYBG3, RDH13, EIF3M, NASP, LRP6, CSRNP3, FBLL1, PPDPF, EFR3A, CNPY2, PCDHB4, PPP4R1, TMED10, PCDHA7, FGR, IMMP2L, SETD2, PTTG1IP, MMRN2, TDRD6, AHI1
Column: Table_1.XLS-S1_2_AD_MS_AMPAD_Ref_Lists-Unnamed_89
Caption: or High vs. Normal were combined as the DEGs for that brain region (see **Supplementary Table 1**)  Click here for additional data file

Genes (39): ZCCHC12, PCDHA8, AMOT, CDCA5, SERPINH1, PPP1R9A, PCMT1, UBE2N, DOCK1, RANBP3L, PRDX1, TET1, HPSE, PMS1, GABRB3, RTN1, UBTD2, REEP5, NTM, SLIT2, FAM3C, HDGF, PSD3, LAIR1, AMD1, CLK4, CCNDBP1, IGSF11, COX7C, TNNI3K, CRH, ZRANB3, TTC31, ERC2, PCDHAC2, HECW1, DNAJC18, ZNF207, SMOX
Column: Table_1.XLS-S1_2_AD_MS_AMPAD_Ref_Lists-Unnamed_90
Caption: or High vs. Normal were combined as the DEGs for that brain region (see **Supplementary Table 1**)  Click here for additional data file

Genes (39): KPNB1, ST8SIA3, MT1F, SNCA, ZNF853, TMBIM6, KIAA0040, SWAP70, FHL1, PCDHA9, PCLO, MAPK10, ARHGAP15, GRIN1, RALYL, MTDH, PRPF4, CBX5, UCHL5, KLHL6, KCNB1, CPEB4, MYLK3, ZMAT3, PPM1L, BDH1, TGFBR3, COX7B, RNF43, CCSER1, CDC42EP4, ARHGEF40, BEND6, FOXN2, TMCC1, RBM45, CALM1, RIIAD1, SMYD2
Column: Table_1.XLS-S1_2_AD_MS_AMPAD_Ref_Lists-Unnamed_91
Caption: or High vs. Normal were combined as the DEGs for that brain region (see **Supplementary Table 1**)  Click here for additional data file

Genes (39): CCDC184, PPP1R1A, COX5A, RFX3, HMBOX1, RAB6B, CALY, HIPK2, TSC22D2, NAMPT, GSS, RAB9A, SH2D5, CLK4, DOCK2, TNFSF9, MOG, GPN3, DLGAP4, LGMN, BBS5, ZBBX, CEP170, RELL1, ROS1, ZNF540, NELL2, ZNF721, ATRX, GUK1, SYNGR3, SNCA, RBM38, PCDHAC1, LZTFL1, ZNF789, SIGLEC10, CHD4, TIGD1
Column: Table_1.XLS-S1_2_AD_MS_AMPAD_Ref_Lists-Unnamed_92
Caption: or High vs. Normal were combined as the DEGs for that brain region (see **Supplementary Table 1**)  Click here for additional data file

Genes (39): ATP2B1, PCDHA1, POMK, ADAM33, MKRN1, NAPB, RNF6, BZW2, SLC38A2, METTL1, ZMYND12, RGS4, INPP5F, HIP1, MDK, GRK4, PPARA, NAP1L2, KITLG, PPARGC1A, RNF115, ITGB2, CCDC69, SYNGR3, PCDHAC2, NFKBIA, RDX, PLEC, PURA, NAP1L5, PPP1R2, MFAP4, NRIP1, APC, TARBP1, DDX55, KRIT1, SPP1, ARHGEF6
Column: Table_1.XLS-S1_2_AD_MS_AMPAD_Ref_Lists-Unnamed_93
Caption: or High vs. Normal were combined as the DEGs for that brain region (see **Supplementary Table 1**)  Click here for additional data file

Genes (37): YAP1, CSRP1, PIM1, ZNF770, DNAL4, PARD3B, BCAR3, RASGRF2, RAB2A, C1QL3, PCYOX1L, NUFIP2, ZBTB41, ELP3, PNRC1, SRGN, EIF3C, RYR2, BBS7, SCG2, CRYM, UPF2, PCDHA10, ZNF711, CLCN3, CENPO, OVGP1, MYL12A, IDNK, ZHX3, NDUFA7, HAS1, SNX5, R3HDM2, AP4B1, CEP41, SETD2
Column: Table_1.XLS-S1_2_AD_MS_AMPAD_Ref_Lists-Unnamed_94
Caption: or High vs. Normal were combined as the DEGs for that brain region (see **Supplementary Table 1**)  Click here for additional data file

Genes (38): VIPAS39, NEO1, RNPC3, SYNC, GAS2L1, BRD10, GJA1, TM2D3, INPP4A, ARK2C, STAT4, TMEM47, ICA1, RHOBTB3, KCNJ8, LEPROT, TTC31, EIF3CL, PRELP, PDCD6, ETNK1, ARRB1, DIAPH2, PCDHA11, SYNJ1, ATN1, CRYBG3, FUT9, MSR1, IQGAP3, ANK3, FAT3, WDR86, GAD1, LARP7, BCKDK, SCN2A, MYH14
Column: Table_1.XLS-S1_2_AD_MS_AMPAD_Ref_Lists-Unnamed_95
Caption: or High vs. Normal were combined as the DEGs for that brain region (see **Supplementary Table 1**)  Click here for additional data file

Genes (39): ZNF853, ACTR10, SVOP, PHF21A, TIMM9, D2HGDH, TENM2, CNN3, TM4SF18, PLEKHB2, SLN, TASP1, ZNF510, MAFF, UBASH3B, BCAT1, LRRC47, CPSF6, CDT1, SLC22A10, GRIN1, TTC3, HBP1, GJA1, PCDHA12, ZNF385C, PHYHD1, ANK2, GPRASP2, EFR3A, PRPF4, MAP2K7, GPR158, NTRK2, OXR1, VDAC1, CLEC5A, UGT8, PCDHA1
Column: Table_1.XLS-S1_2_AD_MS_AMPAD_Ref_Lists-Unnamed_96
Caption: or High vs. Normal were combined as the DEGs for that brain region (see **Supplementary Table 1**)  Click here for additional data file

Genes (39): ADPGK, SNX27, GSN, RSF1, DNAJA2, CSPG5, ZNF32, GDE1, DICER1, CDC42EP4, ASAH2B, AGAP1, SLC16A6, ITFG1, NFIB, OLFM1, RELL1, NSF, HSPA13, GPCPD1, CYBRD1, GSS, ZBED6, ANKRD46, PLEKHB2, PTPN3, FAM3C, GABRA4, ZNF385A, CHRNB3, DPP6, CDK18, PCDHA10, HDAC9, CP, PCDHA13, RASSF7, EVL, CYBB
Column: Table_1.XLS-S1_2_AD_MS_AMPAD_Ref_Lists-Unnamed_97
Caption: or High vs. Normal were combined as the DEGs for that brain region (see **Supplementary Table 1**)  Click here for additional data file

Genes (38): RASGRF2, LPXN, UBE2N, LYVE1, TSNAX, ARHGEF9, NDUFA7, THPO, GRIN2B, UNC13A, C4A, DOCK1, VSNL1, TMEM64, NDUFA11, FAM114A1, FAM156B, DIRAS2, SLC4A8, PCDHA11, PCDHA2, PPP1R1A, SLC6A17, TRAK2, SLC25A16, AEBP1, NF2, FGD5, TMEM175, IP6K2, EXOC8, OVGP1, PAM, SRRM4, TRUB1, STAT3, COX7B, FGF17
Column: Table_1.XLS-S1_2_AD_MS_AMPAD_Ref_Lists-Unnamed_98
Caption: or High vs. Normal were combined as the DEGs for that brain region (see **Supplementary Table 1**)  Click here for additional data file

Genes (38): UGT8, GLMN, C3, CCDC184, UBE2QL1, NDRG3, MFAP3L, SAMD1, PCDHB4, SYT1, DDR2, SFRP2, DTNA, RNF13, CDC50A, SLC43A2, BLTP3B, PCDHA3, CHFR, MLIP, PDP1, IGDCC4, NXPH1, HMBOX1, SH3GL2, FBXO9, BTN2A1, CAB39L, NUDT21, SST, PCDHA12, TSC22D2, ARHGAP29, LAMA5, TTC14, CA11, PEG10, ATP1A3
Column: Table_1.XLS-S1_2_AD_MS_AMPAD_Ref_Lists-Unnamed_99
Caption: or High vs. Normal were combined as the DEGs for that brain region (see **Supplementary Table 1**)  Click here for additional data file

Genes (37): MAP3K8, GNAL, ZNF24, NEUROD6, MAPT, SYDE1, PCDHA13, THOC6, PDCD6, ZNRF2, MAP1B, ICA1L, SLC38A2, LRIG2, R3HDM2, PALMD, PCDHA4, FYN, GABRA5, APBB3, ATG9B, MFAP4, PDLIM5, PRMT5, COQ6, LPAR4, EBI3, EMILIN3, AVL9, ADAM33, ATP2B1, DNAJB14, TMBIM6, FGFR2, SCG2, CACNG8, NDUFA10
Column: Table_1.XLS-S1_2_AD_MS_AMPAD_Ref_Lists-Unnamed_100
Caption: or High vs. Normal were combined as the DEGs for that brain region (see **Supplementary Table 1**)  Click here for additional data file

Genes (35): PNRC1, PCDHA2, KLHDC9, RIMBP2, ENPP5, EGR4, AP1S2, ZBTB41, SLIT2, GRIA1, RXRA, PCDHA5, ZNF404, DDX24, ATP10D, DAG1, EPHA10, VGF, IGFBP2, SLC39A6, PXDC1, RGS7, RNFT2, CRB2, BMPR2, TLR8, NDUFA9, DLGAP1, CHGB, UNK, NUAK1, ZYG11B, ZHX3, SAP30L, CTSS
Column: Table_1.XLS-S1_2_AD_MS_AMPAD_Ref_Lists-Unnamed_101
Caption: or High vs. Normal were combined as the DEGs for that brain region (see **Supplementary Table 1**)  Click here for additional data file

Genes (37): IDS, ASPHD1, ST3GAL3, NRXN1, WWTR1, PCDHA3, NCS1, MACF1, PGPEP1, NAT16, NRN1, OSGEP, KCNV1, PAK1, RALB, SYP, SLC6A7, RBPMS2, PRKD3, INPP4A, EFR3B, TAF1D, FCGR2A, NDUFS5, ASMTL, ZFR, GAS2L1, PCDHA6, NAPSA, GABRB3, CISD1, MAML2, CNOT12, CRYBG3, GNAZ, SMAD5, SGIP1
Column: Table_1.XLS-S1_2_AD_MS_AMPAD_Ref_Lists-Unnamed_102
Caption: or High vs. Normal were combined as the DEGs for that brain region (see **Supplementary Table 1**)  Click here for additional data file

Genes (36): ZDHHC9, KLHL11, PIK3CB, PLP1, ERMARD, BCAT1, EMC3, FLYWCH2, BRD3, ITGB5, SPAG9, ELF1, SLC7A14, OXA1L, USP47, PCDHA7, KLHL9, TTC7B, ATP1A2, PHYHD1, FAM107A, HBP1, THPO, PCDHA4, ATP6V0C, CAP2, GIMAP5, WWTR1, ZDHHC23, ANKRD30B, COQ6, GADD45B, IL18, MRPL55, GABRD, RNPC3
Column: Table_1.XLS-S1_2_AD_MS_AMPAD_Ref_Lists-Unnamed_103
Caption: or High vs. Normal were combined as the DEGs for that brain region (see **Supplementary Table 1**)  Click here for additional data file

Genes (36): CACNA1E, SYN2, CSF1, TTC7B, DHX36, ITGB5, AIG1, YWHAZ, MAST4, FAM156B, CDK18, GDAP1, MRGPRF, SV2B, RALBP1, P2RY2, KIFAP3, IMMP2L, NEU3, DNAJA2, GDA, MLH1, MIB1, PRTN3, MYH14, PARVG, PHF21A, S100A9, PCDHA8, TCIRG1, ADAT2, PLXNB2, UBR4, MBNL2, PCDHA5, EEIG2
Column: Table_1.XLS-S1_2_AD_MS_AMPAD_Ref_Lists-Unnamed_104
Caption: or High vs. Normal were combined as the DEGs for that brain region (see **Supplementary Table 1**)  Click here for additional data file

Genes (36): GDPD1, PCDHA9, TCP11L1, PTPN13, PCDH7, DNAH1, MLKL, CD300A, ZNF652, BSCL2, CDK20, NSF, EPHA10, CHURC1, CLEC2D, IP6K2, JAK1, ADCYAP1, BIRC6, GEM, MAP4, ZNF385A, PRNP, UBE2N, CADM1, SPATA7, DRAM1, PCDHA6, ITGAM, SST, DIRAS1, ZCCHC12, TRIM46, BBX, FSTL1, KCNAB1
Column: Table_1.XLS-S1_2_AD_MS_AMPAD_Ref_Lists-Unnamed_105
Caption: or High vs. Normal were combined as the DEGs for that brain region (see **Supplementary Table 1**)  Click here for additional data file

Genes (35): FOXJ1, KDM5A, AMFR, MAP1B, CAB39L, PCDHAC1, PCBP2, ZNF418, PPIF, CBLN2, MFAP3L, CHRM3, SLC4A7, RNFT1, VSNL1, DOCK1, RIIAD1, BIRC2, ZYG11B, FGF14, MYCT1, ST3GAL3, SPDEF, PLAUR, DCAF12, PIP5KL1, ZCCHC17, GABBR2, PCDHA7, RNF14, SLC9A7, TMT1A, TRPA1, RASSF3, YES1
Column: Table_1.XLS-S1_2_AD_MS_AMPAD_Ref_Lists-Unnamed_106
Caption: or High vs. Normal were combined as the DEGs for that brain region (see **Supplementary Table 1**)  Click here for additional data file

Genes (35): LGMN, IRS2, THRB, SECISBP2, KRABD5, CNR1, EPHB4, MICALL1, CD177, KCNA1, CRB2, GJD2, POLR2B, AFAP1L1, ARHGEF40, ABCA1, PADI2, KCNK10, GRM1, SPON2, ICA1, KALRN, SST, TLN1, PCDHAC2, HMGN1, THPO, RAB27B, PCDHA8, ARHGDIA, DENR, RAB29, CHDH, DNAJB14, TBL1XR1
Column: Table_1.XLS-S1_2_AD_MS_AMPAD_Ref_Lists-Unnamed_107
Caption: or High vs. Normal were combined as the DEGs for that brain region (see **Supplementary Table 1**)  Click here for additional data file

Genes (35): HIPK1, PCDHA9, KIF1C, BRD9, CCDC106, PELI2, FGF2, NCALD, RRAGB, SNAP91, PSMD7, PHYHD1, KIF5B, ATP6V1H, WNK1, PCLO, DIRAS1, DCLK1, TFEC, SLC6A8, TEAD2, PRSS16, G3BP2, CFI, HMBOX1, VEZT, MCRS1, CADM3, GNAL, PAIP2, FHAD1, LIFR, ENPP5, IGFBP7, SWAP70
Column: Table_1.XLS-S1_2_AD_MS_AMPAD_Ref_Lists-Unnamed_108
Caption: or High vs. Normal were combined as the DEGs for that brain region (see **Supplementary Table 1**)  Click here for additional data file

Genes (36): YPEL4, RBM12B, GNA13, LRP2, FFAR4, CSRNP3, PRDX1, TBL1X, FRAT1, RBFOX1, CISD1, COL19A1, REPS2, FBL, MTF2, TOB2, ARHGEF28, TMED5, GEM, TLN2, SCN2B, TRAK2, SPTLC2, PDE4A, VIPR1, GPS2, METTL1, SLC38A2, HPRT1, SLC25A45, FBXO9, PRKCH, PCDHAC1, SLC25A36, KLC1, FAM174A
Column: Table_1.XLS-S1_2_AD_MS_AMPAD_Ref_Lists-Unnamed_109
Caption: or High vs. Normal were combined as the DEGs for that brain region (see **Supplementary Table 1**)  Click here for additional data file

Genes (35): NDUFA10, AACS, FZD3, SLC25A4, ANKRD12, CYP2E1, SLC1A5, NOTCH4, FAM3A, PIK3CB, LAMC1, ZCCHC17, ZHX3, KCNB1, AP4B1, DEK, XKR4, SDSL, GRIPAP1, RAB27A, DTX4, NYNRIN, AMPH, GMPR, PCDHAC2, ITFG1, MAPKAPK2, YES1, FMNL2, FCGRT, AFF3, RORB, HHATL, RIMBP2, PECAM1
Column: Table_1.XLS-S1_2_AD_MS_AMPAD_Ref_Lists-Unnamed_110
Caption: or High vs. Normal were combined as the DEGs for that brain region (see **Supplementary Table 1**)  Click here for additional data file

Genes (35): LRP10, UBXN11, CPQ, ANKRD36B, BEX5, ELN, SST, TANC1, PMS1, WDR47, CSF1R, MYO5C, MICALL1, ZFAND5, ZFR, ELAVL2, GAS2L1, LRFN2, FBXO16, TTC7B, ITPR2, TNPO1, RAB6B, TRIM73, ERFE, ABI3, SSU72, ATG12, SVIP, RECK, PYM1, FUNDC1, SCARB2, NUDCD1, DLG3
Column: Table_1.XLS-S1_2_AD_MS_AMPAD_Ref_Lists-Unnamed_111
Caption: or High vs. Normal were combined as the DEGs for that brain region (see **Supplementary Table 1**)  Click here for additional data file

Genes (35): ALDH6A1, SMARCA2, AGAP6, FAM162A, CHRM3, ANKRD17, HBP1, COL25A1, SDR39U1, SLC32A1, SOAT1, SERF2, SLC6A7, SIPA1L1, EXOSC3, SON, WDR86, SZRD1, TMEM67, KLHL12, KCNS2, SLAMF8, PCP4, NLGN4X, SLC30A3, KCNAB1, TEAD2, TLR3, MAP9, YPEL4, MARCKS, KIAA0930, HILPDA, FEZ2, KDM1B
Column: Table_1.XLS-S1_2_AD_MS_AMPAD_Ref_Lists-Unnamed_112
Caption: or High vs. Normal were combined as the DEGs for that brain region (see **Supplementary Table 1**)  Click here for additional data file

Genes (34): TM7SF2, YY1, PSAP, DOCK3, SCN2B, VASP, ZIC1, ZNF207, TSLP, CNFN, FBL, RAB10, PHACTR2, SPIRE1, GSK3B, PTPRG, WDR13, OSMR, EPDR1, CHRM3, NRN1, SUB1, RUNX1, ZBTB5, CDK18, PSMA1, DHRS11, TMEM119, BDH1, RASSF8, CALN1, AMFR, SLC25A12, PRPF4
Column: Table_1.XLS-S1_2_AD_MS_AMPAD_Ref_Lists-Unnamed_113
Caption: or High vs. Normal were combined as the DEGs for that brain region (see **Supplementary Table 1**)  Click here for additional data file

Genes (36): VGF, PARD3, NPTXR, FGF1, CELF4, GSS, ARIH1, NUCKS1, CBY1, EIF5A, CPQ, DENR, FPR3, TMEM69, ZSCAN1, ALDH1A1, PODXL2, SPIRE1, ENPP5, ZNF592, IP6K2, FZD7, NPNT, WASF2, KIAA0513, TRIM5, HECW1, RAI14, DYNC1H1, TOP1MT, GOLGA8A, SGK3, BTN2A1, AGAP1, PSD3, LETMD1
Column: Table_1.XLS-S1_2_AD_MS_AMPAD_Ref_Lists-Unnamed_114
Caption: or High vs. Normal were combined as the DEGs for that brain region (see **Supplementary Table 1**)  Click here for additional data file

Genes (34): SUSD4, ITPKB, MTF2, SECISBP2, CNTN1, KIAA0930, UBE4A, GNG3, POU6F2, PPM1H, ALOX12B, RGS4, RAB9A, CAB39L, SACS, GRIPAP1, NIPSNAP1, ZCCHC2, KLF9, G3BP2, USP47, ARHGEF26, VSNL1, RHOJ, RALB, ARAP3, RWDD1, CPNE4, DLG2, AK5, SAMD9, ZNF25, BBS5, ERBB3
Column: Table_1.XLS-S1_2_AD_MS_AMPAD_Ref_Lists-Unnamed_115
Caption: or High vs. Normal were combined as the DEGs for that brain region (see **Supplementary Table 1**)  Click here for additional data file

Genes (35): BAZ1A, VASP, YLPM1, SOX12, ACSL4, CHML, DYNC2LI1, SH3GL2, ESF1, TCF7L2, PIK3AP1, LAS1L, ZNF24, CYGB, NDUFA7, LRRC14, LONRF2, PRKCI, CXCL14, LAMP2, FBXO21, NES, CNR1, KCNN3, FIBP, KIAA1549L, NCAM1, AP4B1, RHOBTB3, SYN2, FAM174A, CMTM4, CUL3, DYNC1I1, KLF3
Column: Table_1.XLS-S1_2_AD_MS_AMPAD_Ref_Lists-Unnamed_116
Caption: or High vs. Normal were combined as the DEGs for that brain region (see **Supplementary Table 1**)  Click here for additional data file

Genes (36): TM7SF2, WTIP, MAP9, ENTREP1, SMIM10L2A, LAMB1, ZNF33A, SLC43A2, ATP6V1E1, GSK3B, FBLN7, PPM1L, FREM3, SLC9A6, NUPR1, CCDC80, DPP3, ADM, NT5M, RASGRF2, SYNC, SLC1A2, TRA2A, MT1A, ZNF592, AFF3, NRXN3, CRB2, DHX36, CLSTN3, NUP93, SLC25A23, SEC11C, MATR3, KANK2, PAIP2
Column: Table_1.XLS-S1_2_AD_MS_AMPAD_Ref_Lists-Unnamed_117
Caption: or High vs. Normal were combined as the DEGs for that brain region (see **Supplementary Table 1**)  Click here for additional data file

Genes (35): SLC19A3, MIX23, PGPEP1, NDUFA2, NRXN3, STOM, HSPA12A, CALY, UCHL1, ARHGEF9, ZNF148, LILRA2, AP5B1, PDCD6, ZNF286A, TRPC1, PPP1R7, RNF43, GSTA4, JMJD1C, PGM2L1, ELAVL2, PRKX, DLG1, CLN6, AP3M1, RPH3A, TFCP2, SDC4, FOXJ1, FMNL2, RYBP, ATP6V0E1, RAB9A, ROBO2
Column: Table_1.XLS-S1_2_AD_MS_AMPAD_Ref_Lists-Unnamed_118
Caption: or High vs. Normal were combined as the DEGs for that brain region (see **Supplementary Table 1**)  Click here for additional data file

Genes (32): IGFBP2, TRIM8, NBPF20, ARRB1, SLC39A1, PHYHD1, SLITRK4, NPIPB12, ROBO2, IFNLR1, PPM1G, CSRNP3, CETN2, SPRED3, PDZD8, USP40, KANK2, BCL11B, MAP9, TCF7L1, TULP4, PLEKHB1, CDHR5, CALM3, UGP2, BDH1, VGF, NPC2, STAT3, KCTD12, KDM2A, IL32
Column: Table_1.XLS-S1_2_AD_MS_AMPAD_Ref_Lists-Unnamed_119
Caption: or High vs. Normal were combined as the DEGs for that brain region (see **Supplementary Table 1**)  Click here for additional data file

Genes (34): HYCC1, HMG20B, OBSCN, BUB3, CNOT1, MED12, RHOBTB3, MRPS23, PTPRN2, INTS6L, NAGPA, NMNAT2, HMCN2, DNAH3, KPNA3, TGFB2, AIG1, LAT2, NUP210L, MYCT1, NPC1, NIPSNAP1, RBM25, HDAC9, NEGR1, TRAM1, ZNF207, STAT3, SYNE1, HNRNPA1L2, CHL1, ITGB5, TASP1, RHOV
Column: Table_1.XLS-S1_2_AD_MS_AMPAD_Ref_Lists-Unnamed_120
Caption: or High vs. Normal were combined as the DEGs for that brain region (see **Supplementary Table 1**)  Click here for additional data file

Genes (34): FLRT2, ASMTL, TPPP, SLC16A6, SLC4A4, ZNF707, GEM, COX7A2L, PARD3, RAB14, RCOR3, NOMO1, PNPLA8, PTGDR2, SGK3, CYP2C8, DSE, FGF2, NELL2, DYNC2LI1, SRPK2, PLCE1, CPEB4, ERBIN, GPRC5B, RAB36, ATP11B, SDAD1, MDH1, IL7R, MAS1, CCDC180, FMNL2, SLCO3A1
Column: Table_1.XLS-S1_2_AD_MS_AMPAD_Ref_Lists-Unnamed_121
Caption: or High vs. Normal were combined as the DEGs for that brain region (see **Supplementary Table 1**)  Click here for additional data file

Genes (35): SH3GL2, SACS, FLYWCH2, NRXN3, DIRAS3, CMTM4, PRSS35, SNCA, RASAL2, ABHD18, POLA1, CAMKV, SVOP, HCLS1, NOMO2, OCIAD1, DGKA, SPIN1, MPDU1, WWC3, YES1, DPP3, TCF7L1, FKBP11, GSTA4, SYN1, ADD2, MTUS1, EVC2, PPM1H, UBXN6, MTMR11, IL10RA, AP5B1, CNTN2
Column: Table_1.XLS-S1_2_AD_MS_AMPAD_Ref_Lists-Unnamed_122
Caption: or High vs. Normal were combined as the DEGs for that brain region (see **Supplementary Table 1**)  Click here for additional data file

Genes (35): WDR86, SMC4, GAS7, SV2B, TBCCD1, CALCRL, KCNE3, DDR1, METTL16, NOMO3, NR1D2, BPTF, BRD2, RHOBTB3, NAPB, CXCL14, NOS1, HMG20B, MT1G, ATF7IP2, EXOSC1, MICALL1, RPH3A, GPX3, GDF7, ITFG1, HSPD1, OPCML, PLEC, UNG, EMP3, MXD4, PTK6, PRDX6, SMIM10L2A
Column: Table_1.XLS-S1_2_AD_MS_AMPAD_Ref_Lists-Unnamed_123
Caption: or High vs. Normal were combined as the DEGs for that brain region (see **Supplementary Table 1**)  Click here for additional data file

Genes (35): NTRK2, APOLD1, PPM1L, MIB1, USP31, PNMA2, PTP4A2, NUFIP2, TEAD2, LPP, CENPP, ANKRD17, WSCD1, SYNGR1, DNAH1, ICMT, ITGB8, PKIB, SLCO3A1, FAM156B, SYT5, SNX10, ATOH8, WBP2, ELAVL1, PCSK2, KLHDC3, APLN, MPO, GLMN, ENO1, VAMP1, USP25, GFRA2, NPHP3
Column: Table_1.XLS-S1_2_AD_MS_AMPAD_Ref_Lists-Unnamed_124
Caption: or High vs. Normal were combined as the DEGs for that brain region (see **Supplementary Table 1**)  Click here for additional data file

Genes (34): NUDT21, SUB1, ABCA1, MYO7B, FNIP2, SLC25A45, PLEKHB2, GAL3ST4, ZNF148, RAB36, ADAM11, PDGFRB, BBX, FBL, USP11, YWHAG, GPCPD1, SANBR, MEPCE, WWC3, ACAN, GNG2, NOTCH2, STAT4, NUFIP2, LRRFIP1, BLTP1, MRPS23, SCD5, APLNR, OLFM1, LSM4, ZNF675, RHOBTB3
Column: Table_1.XLS-S1_2_AD_MS_AMPAD_Ref_Lists-Unnamed_125
Caption: or High vs. Normal were combined as the DEGs for that brain region (see **Supplementary Table 1**)  Click here for additional data file

Genes (34): RAB3C, PNMA5, FRMPD4, TEAD3, MIB1, SPN, TTC3, GABRA5, CGGBP1, ANKRD18A, NDRG4, EMP3, PCDH9, WWTR1, ST14, BMF, CDH23, PSMD13, GSTA4, SVOP, UBE2V2, TCEAL5, NDUFA10, PAK1, SOX2, GIPR, WNK1, MOV10, TPD52, CALM3, IKBIP, MAPKAPK2, PSTPIP1, MAP1LC3A
Column: Table_1.XLS-S1_2_AD_MS_AMPAD_Ref_Lists-Unnamed_126
Caption: or High vs. Normal were combined as the DEGs for that brain region (see **Supplementary Table 1**)  Click here for additional data file

Genes (34): GPX3, AGAP1, USP31, ALCAM, COL1A1, DNAH5, PANK2, MAP3K7, SNCB, GABRG2, CCT6A, LDB2, TBCCD1, SIK3, KLF15, FAM133B, DLGAP1, GNG4, SRRM2, PEX16, CLEC2B, SEC14L1, RSF1, SEMA4F, PDLIM5, ATP6V1B2, CCR1, CALY, CCL2, WSCD1, TLN1, PAPSS2, IFT122, ZNF18
Column: Table_1.XLS-S1_2_AD_MS_AMPAD_Ref_Lists-Unnamed_127
Caption: or High vs. Normal were combined as the DEGs for that brain region (see **Supplementary Table 1**)  Click here for additional data file

Genes (34): SYT5, ICAM5, COQ4, TAGLN3, PSMB3, SRRM4, SYCE1, PKN2, ASPHD1, PAXIP1, TMC4, PRP4K, TRAM1, KDM2A, LPCAT2, CBX5, CABP1, NEDD1, PDIA6, ITGB2, PPEF1, MET, PRMT5, AQP4, FAM107B, SLC52A3, EPHA10, GIPR, MLLT11, TEAD1, CPQ, RASGRF1, GRIA1, OLA1
Column: Table_1.XLS-S1_2_AD_MS_AMPAD_Ref_Lists-Unnamed_128
Caption: or High vs. Normal were combined as the DEGs for that brain region (see **Supplementary Table 1**)  Click here for additional data file

Genes (33): SCN4B, AZGP1, GALNTL6, CHRNB2, MS4A7, SMC4, TNFRSF18, SEC14L1, ZNG1A, ZNF17, TRIM5, TUBB3, DNM3, CHST6, TTC14, HLF, RNF175, HSPB8, DST, ANKS1B, DTNA, ST3GAL3, ACTG1, KIF17, DGKA, KIAA0930, SNRPF, LNPEP, TRIM47, LYZ, FAM107B, TNPO1, PPTC7
Column: Table_1.XLS-S1_2_AD_MS_AMPAD_Ref_Lists-Unnamed_129
Caption: or High vs. Normal were combined as the DEGs for that brain region (see **Supplementary Table 1**)  Click here for additional data file

Genes (34): TBL1X, SLC14A1, ANP32E, ZBTB20, SNRPN, DBT, MPHOSPH8, TDRKH, FCGR3B, CDC42BPA, MON2, DHRS11, CHST6, DLGAP1, TMEM126A, FLRT2, VASP, ZNG1B, MBNL2, PIRT, TCF12, PELI1, SLC12A7, VHL, CERS6, THPO, MAP1B, GSTO1, PCLO, LAS1L, EGR1, FGF13, SPPL3, MECOM
Column: Table_1.XLS-S1_2_AD_MS_AMPAD_Ref_Lists-Unnamed_130
Caption: or High vs. Normal were combined as the DEGs for that brain region (see **Supplementary Table 1**)  Click here for additional data file

Genes (32): BZW2, ZNG1E, PRMT7, SECISBP2, CLIC4, NAP1L5, GDAP1, SH2D6, NR2F2, ZNF592, PARP4, GNG4, NCS1, PELI1, WSB1, SLC25A18, SYT13, SMOX, SHD, TRIM45, CRH, PSAP, EIF2S1, SGK1, HIGD1B, TERF1, ZNF45, FGF12, FIBP, PEAR1, SLIT2, FUBP1
Column: Table_1.XLS-S1_2_AD_MS_AMPAD_Ref_Lists-Unnamed_131
Caption: or High vs. Normal were combined as the DEGs for that brain region (see **Supplementary Table 1**)  Click here for additional data file

Genes (34): EVA1B, CHD3, SCG2, PPFIBP1, PGM2L1, RHOQ, PLCH2, DIRAS1, HIPK2, ZFP36L1, DHRS4L2, SGK1, RBM3, ZBTB41, SPIN1, STX11, MKLN1, SOS1, NAP1L5, RAB9A, PFDN4, ZNG1F, SYCE1, TUBG2, SYBU, GAP43, SLC38A7, DCAF8, RGMA, TMBIM6, TRIP6, PEG3, NCS1, LGALS9
Column: Table_1.XLS-S1_2_AD_MS_AMPAD_Ref_Lists-Unnamed_132
Caption: or High vs. Normal were combined as the DEGs for that brain region (see **Supplementary Table 1**)  Click here for additional data file

Genes (33): S100A9, CRYM, MRPS30, DNAJC30, SLC39A10, SET, GTF2H3, LUC7L3, KCTD12, ATRX, SOX12, RNPC3, ARHGEF10L, SEH1L, ID3, THY1, TRA2A, MCHR2, PIP5KL1, GARNL3, TAGLN3, MKLN1, PNMA2, FAM163B, AAGAB, IRAK3, EZR, KLHL6, SPEF2, USP34, STAG1, FER1L5, TMED4
Column: Table_1.XLS-S1_2_AD_MS_AMPAD_Ref_Lists-Unnamed_133
Caption: or High vs. Normal were combined as the DEGs for that brain region (see **Supplementary Table 1**)  Click here for additional data file

Genes (30): LYRM9, NKX2-2, MS4A7, ZNF699, KANK2, ACOT7, G3BP1, MTUS1, CAMK2B, CHML, ENPP4, CCDC188, NKTR, NEFL, STAG1, SLC41A1, BMI1, TSGA10, RFTN2, FAABTP, CACNA1E, RHBG, TLN2, ANKRD9, ABCD2, ITGA6, MYH7B, ARHGAP10, BPTF, SLC6A17
Column: Table_1.XLS-S1_2_AD_MS_AMPAD_Ref_Lists-Unnamed_134
Caption: or High vs. Normal were combined as the DEGs for that brain region (see **Supplementary Table 1**)  Click here for additional data file

Genes (34): AIG1, TUBA4A, ZFAND2A, GALR1, HSPA2, POMK, SYNJ2BP, HIC1, NREP, ARHGAP10, ANKRD28, EMP1, MED12, CACNA2D1, PBXIP1, FUT9, HSP90AA1, CADM1, RNF115, AFG3L2, MCM7, FAM76A, G3BP1, PRKCB, GSTO1, ATOH7, ANGPT1, ZBTB38, ZCCHC17, MAPK4, PCSK1, LDLRAD3, SULT4A1, CIT
Column: Table_1.XLS-S1_2_AD_MS_AMPAD_Ref_Lists-Unnamed_135
Caption: or High vs. Normal were combined as the DEGs for that brain region (see **Supplementary Table 1**)  Click here for additional data file

Genes (34): RHOJ, PPDPF, TIMM9, USP53, ZYG11B, GJA4, FMNL2, RERE, CCS, PRKDC, FAM169A, KDM5A, RBBP5, NAP1L5, AP1S2, PRC1, PGM2L1, ZBTB20, TINAGL1, CHML, JAM3, GOLGA8B, KCNV1, TRA2A, FMO2, SLC20A1, ANAPC15, ADAM23, BMPR1B, DDX39A, SST, PARVA, FNBP1, BEX2
Column: Table_1.XLS-S1_2_AD_MS_AMPAD_Ref_Lists-Unnamed_136
Caption: or High vs. Normal were combined as the DEGs for that brain region (see **Supplementary Table 1**)  Click here for additional data file

Genes (33): SLC4A8, SKIC8, SCG3, CACNA1E, CXCR4, TEAD2, TCF7L1, DICER1, BDNF, FOXO3B, SDSL, CDC50A, ALDH6A1, POLR1G, TMEM130, LDLRAD3, RPAIN, SECISBP2, IDS, PPIH, LRWD1, ITPRIP, PTK2, NRIP1, ADAMTSL3, NWD2, DYNC2I1, MFNG, PREPL, CYP4X1, TMEM67, STRN, DDIT4L
Column: Table_1.XLS-S1_2_AD_MS_AMPAD_Ref_Lists-Unnamed_137
Caption: or High vs. Normal were combined as the DEGs for that brain region (see **Supplementary Table 1**)  Click here for additional data file

Genes (33): PCDHGC5, CEP131, DDX39A, RNF130, CARD6, PCDHA1, CMTM6, HMG20B, SLC6A8, CDH18, SOX5, NDRG3, FAM156A, DDIT4, CD200, SCG3, CDK6, TXNRD1, TIMM23, PTEN, YPEL4, ARSG, A4GALT, MAFF, PPP1R12A, DLG2, SPATA7, GSK3B, CASP1, PRKCB, CNPY2, PRSS16, SGO2
Column: Table_1.XLS-S1_2_AD_MS_AMPAD_Ref_Lists-Unnamed_138
Caption: or High vs. Normal were combined as the DEGs for that brain region (see **Supplementary Table 1**)  Click here for additional data file

Genes (33): AIG1, SRPX, KIF3A, CLSTN2, SCN2B, SLCO3A1, RAB27B, TYW2, TMEM106A, OXR1, ZNF532, ZC3HAV1, ARL6IP5, MLH1, NOP9, ARHGAP31, HYCC2, ZMYND8, CHID1, PCDHA10, PRKACB, SERPINA3, ZNF226, HSD11B2, YY1, UPP1, FBXO5, SLC25A36, FBN3, PTGR2, SDHAF1, SPOCK3, ACP1
Column: Table_1.XLS-S1_2_AD_MS_AMPAD_Ref_Lists-Unnamed_139
Caption: or High vs. Normal were combined as the DEGs for that brain region (see **Supplementary Table 1**)  Click here for additional data file

Genes (34): WWC3, DCAF12, WEE1, PRPF40A, OSGEP, SUB1, ZNF260, TTC14, AP2S1, CXCR4, CADM2, LSAMP, SUPT7L, TXNRD1, PLXNB2, MAFF, MSTO1, KIAA0753, ADTRP, FAAP100, ACTR3B, SYT13, TCEA3, NSG2, ADAMTS1, KCNQ2, PCDHA11, FMNL2, RYBP, ERMN, PIK3R5, PRPF38B, LETMD1, OLFM3
Column: Table_1.XLS-S1_2_AD_MS_AMPAD_Ref_Lists-Unnamed_140
Caption: or High vs. Normal were combined as the DEGs for that brain region (see **Supplementary Table 1**)  Click here for additional data file

Paper: PMC8675870 (part 6 of 8)
